Source: Rummagene, which extracts columns of genes from supplementary tables. Genes are given as human symbols even where the study used another organism, and not in the table's order.

Genes (9): COL11A2, DCHS1, DYNC2I1, IFIH1, NIPBL, NSD2, POC1A, RAB40AL, TBX4
Column: Table_2.xlsx-Sheet1-Table_S2_Summary_of_nine_candidate_variants_in_nine_genes_filtrated_by_prioritized_strategy
Caption: 2018, we selected nine candidate variants, including seven missense mutations and two frameshift mutations (**Supplementary Table 2**)  Click here for additional data file

Paper: PMC7900548
